Paper: PMC9511990
Gene lists read by software from the paper's tables and supplementary files (Rummagene). Names were converted to human gene symbols, whatever the organism studied; row order is not kept.

Column: fphar-13-971296.nxml--Gene_examined
Caption: screened, including the over 4,000 ToxCast chemicals. Our project mined a combined 10 assays (**Table 1**)  | The 10 ToxCast and Tox21 assays that tested over 8,079 chemicals for bioactivity for relevant ATRADR5RARARARBRARGRXRARXRBCYP1A1CYP2C8
Genes (8): RARB, CYP1A1, RXRA, RXRB, RARA, CYP2C8, TNFRSF10B, RARG
